Source: Rummagene, which extracts columns of genes from supplementary tables. Genes are given as human symbols even where the study used another organism, and not in the table's order.

Genes (953): ZBTB21, LRRTM2, CABP7, B3GALT5, FGF18, IFNGR1, PCDHB15, NR3C1, FTMT, SLC6A18, HMMR, DSCAM, RAD1, LARS1, SPEF2, IL3, ABCE1, SCAMP1, PPIP5K2, DBN1, PCDHB7, CLDN14, CFAP298, HOXD8, JMJD7-PLA2G4B, ZMAT2, MRPL22, KIF25, TMEM259, MYOT, NUCB2, HOXA7, SLC45A2, KCNE2, KCNJ15, TRPC7, TYMS, ARAP3, SHROOM1, CDKL3, ADRB2, PFDN1, KIF3A, IGIP, CETN3, SPZ1, SNX24, IFNAR2, RASGEF1C, TGFBI, TFF1, TAF9, POFUT2, DOK7, ACOT12, VIL1, TRPM2, ZNF184, KRTAP6-2, UBE2B, IKZF5, COL18A1, RAB3C, PAIP1, KLHL3, CNOT8, ZNF354C, KRTAP8-1, SLC33A2, KRTAP21-2, RNF14, KRTAP12-4, CCNG1, FGF1, LRRC14, NUDCD2, KRTAP10-7, TSSK1B, TNFAIP8, SPDL1, WDR4, MAN2A1, KRTAP13-4, BOD1, FYB1, TMEM184A, NRBP2, DROSHA, CRHR1, GM2A, SEMA5A, EPB41L4A, USP16, FTCD, RRP15, THBS4, TAF7, ADAMTS1, PPIC, DOP1B, HTR4, NDST1, LCA5L, RAI14, UIMC1, IL17B, OTULINL, ADAMTS5, TLX3, C5orf58, TNIP1, NCOR2, EN2, PDE8B, ANKH, PNKP, DDX1, GNPDA1, KRTAP6-3, CBX6, YTHDC2, GDF9, CCT8, RPS14, STK32A, TCP10L, CLPTM1L, SLC36A2, IL31RA, SEMA6A, TIMD4, PCDHB8, PSTK, YIPF5, DHX29, DDX46, CDK7, SREK1, CLK4, MFAP3, WWC1, MSH3, ROPN1L, HORMAD1, TTC1, RELL2, IFNGR2, SLC11A1, PCDHB5, OTULIN, ENDOV, TXNDC15, CCL28, FAM153A, OR4K1, TRIM7, KIF20A, SOD1, NDFIP1, FBXL17, HNRNPA0, ARHGAP28, EXOC3, OLIG2, ARSB, BRD8, CTNND2, CSF2, STC2, FABP6, TMED7, LRRC3, CDHR2, NRIP1, EEFSEC, CNOT6, HAVCR2, ZNF454, SCGB3A1, RUFY1, ST8SIA4, PDLIM4, GABRA1, C5orf46, FLT4, PCDHB11, NDUFS4, CAMK4, SEC24A, HSF2BP, MEGF10, NOTCH1, PLK2, CSNK1G3, OXCT1, TCOF1, CEP72, PRMT2, TBC1D5, SETD4, ADAM19, KRTAP11-1, CLTB, SLC23A1, CREBRF, GPRIN1, HARS1, SLC6A19, C7, LPCAT1, NEUROG1, KRTAP19-1, ANKRD55, CHD1, MTREX, MXD3, PAIP2, DCP2, LMAN2, CDH9, RASGRF2, SLC38A9, MACROH2A1, PCP4, RIMOC1, ZNF622, KRTAP19-7, NME5, CEBPB, ETS2, SMIM11, DIMT1, KRTAP19-6, IQGAP2, C21orf91, MED7, INTS1, RGS14, CDKAL1, ABCA13, S100Z, MGAT1, QTGAL, WDR90, ERAP1, BHMT2, BNIP1, C2CD2, PRR7, TRIM36, UQCRQ, MED10, USP25, LEAP2, IL4, CLIC6, UBLCP1, KCNJ6, SREK1IP1, JAM2, PCDHGB2, TMEM267, TRIO, OR2V2, CERS3, SGTB, CDH12, OR4N2, EBF1, FSTL4, ACAP3, RBM11, SLC39A4, GAPT, AIRE, SLC25A46, MAPK9, BASP1, AGBL1, SPATA24, FAM3B, BRD9, ITGB2, RECQL4, PROKR2, KRTAP20-4, MCM3AP, KRTAP7-1, ENC1, SLC2A9, SLC22A5, KGD4, MCC, HOXD12, PCDHB12, TMCO6, GCNT4, CCDC78, NLN, DOCK2, GZMA, SLC30A5, DPYSL3, HNRNPH1, SAR1B, HOXD11, LYRM7, TSPAN17, F2RL1, CDH26, TMPRSS3, SPATC1L, LYSMD3, TTC3, RICTOR, CCNH, SLC19A1, PGM2L1, KRTAP19-3, CERT1, COL9A3, LECT2, SPMIP10, DNAJC21, ESM1, ARRDC3, HAND1, NSG2, ZBED3, DCTN4, KRTAP15-1, KRTAP13-1, ECE2, SERF1B, CDC20B, LIX1, GRIA1, UBASH3A, SETD9, ISL1, SRA1, HAGHL, U2AF1, FAM114A2, ITSN1, ARL15, PCNT, HOXA4, UTP15, CCNJL, CENPK, POLK, PSMG1, PCDH7, CAMK2A, MX2, F2R, TMPRSS15, OGFR, KIF20B, MYOZ3, GPBP1, CXCL14, HAPLN1, PCDHB3, KRTAP10-9, FAF2, TFF2, IL7R, GABRB2, SLC22A4, NADK2, GET1, PUF60, BHMT, B4GALT7, CENPH, C5orf24, GRPEL2, CSMD3, CPSF1, CEP112, XRCC4, CYYR1, HMHB1, SLX9, F2RL2, GEMIN5, DCANP1, CAPSL, HOXD13, C6, S100B, EPCIP, PCDHB1, CCDC69, ERGIC1, SIMC1, GHR, REEP2, ZNF366, PCDHB4, SPARC, GABRG2, ADAMTS19, HOXA10, NKD2, KRTAP10-5, JMY, KRTAP26-1, TENT4A, MACIR, RHBDL1, KRTAP12-1, ZFTRAF1, BTF3, RFESD, SLC26A2, RETREG1, APBB3, CRYZL1, PRLR, F12, PDE9A, MRPL39, ZCCHC24, PRDM15, TONSL, COL23A1, BTG3, N4BP3, UMODL1, LMTK2, CBS, HEMK2, ZFYVE16, PRNP, TCF7, NPR3, IL12B, ETF1, GPR150, FCHSD1, C1QTNF3, CD74, KRTAP13-3, RNF44, PLEKHG4B, CXADR, ERICH1, SLCO4C1, FNDC9, MPZL3, AGXT2, SLC6A7, CSTB, SLC9A3, ATOX1, WNT8A, MROH2B, KCNIP1, TRIM23, FEM1C, ICOSLG, TBCA, DOCK8, STING1, MAT2B, POC5, SLC25A48, ARL10, BBS5, SQSTM1, RSPH1, CTSS, SLC6A3, CATSPER3, SDHA, PCDHB16, EVA1C, NOP16, GLRX, ATG10, SNCAIP, TTC33, CMBL, CSNK1A1, MTRR, HSPA13, TNPO1, CCNO, LTN1, AMACR, HCN1, FAT2, KIAA1191, MPZL2, APLP2, CDH7, CYSTM1, CAMLG, CDH10, SLC36A1, KRTAP19-2, PCDHB9, JMJD8, RAB24, PPP2CA, LTC4S, SPATA9, VPS26C, NSUN2, IK, TPPP, CDO1, GDNF, NR2F1, FAM135B, ARHGEF37, RXFP3, SLC37A1, DND1, CCT5, THBS2, STK10, LSS, ZBTB35, AFAP1L1, ZBED8, SPINK5, CRHBP, KRTAP20-1, TSLP, CPEB4, PCBD2, DEPDC1B, EHF, SCRIB, ANKRD34B, RRP1B, FCGBP, CARD6, ADAMTS6, SLC36A3, HINT1, MRPS6, SON, MEF2C, GALNT9, DTWD2, SOX1, NPM1, HARS2, PFKP, HK3, ATP5PF, PCDHB14, POU5F2, NSD3, LRRC70, GATD3, EFNA5, PIK3R1, INTS11, MIS18A, NSD1, IL13, SNCB, RBM22, DNMT3L, ZIC5, CCNB1, UROC1, PSD2, ADGRV1, CARTPT, STUB1, PTPN7, SKP2, THG1L, ZMAT5, TRPC4AP, PWP2, C5orf22, MTIF3, CDH6, CWC27, WDR24, TRIP13, SLC35A4, RNF130, CFAP410, SNX2, SLC12A7, MRPS30, LMNB1, C21orf58, MRNIP, WDR41, SOX30, LIFR, ARL17B, SLC13A1, ANKRA2, KRTAP6-1, NUDT12, RANBP3L, ARHGAP26, CDX1, KRTAP10-10, ATG12, HIGD2A, DELE1, PTTG1, ISOC1, CSRNP3, HBEGF, TMEM50B, KRTAP23-1, DAB2, KCNMB1, ZCCHC10, SSBP2, CIAO3, SLC4A9, RIPPLY3, FBXL16, SPOCK1, TMPRSS2, AFF4, DNAJC18, FAXDC2, RASA1, CPLANE1, SPRY1, MTSS2, ADCY2, CHSY3, KRTAP10-8, STEAP2, HAVCR1, PITX1, STARD4, RNF145, PCDHB2, GPR151, HLCS, IDI1, FST, MGAT4B, ABLIM3, HRH2, SIL1, CXXC5, TMEM161B, GABRA6, RUNX1, SLITRK6, RACK1, RAPGEF6, LCP2, FAM53C, UBTD2, TBCC, HSD17B4, FBN2, FOXI1, SUB1, ZNF300, GFRA3, MCCC2, CSF1R, SNX18, CD14, FASTKD3, ADAMTS18, CTDSP1, TENT2, PCSK1, ADAMTS16, P4HA2, HSPB3, KRTAP12-3, GFM2, SLC1A3, MAP3K7CL, FAM151B, BSG, PROP1, UGT3A2, SIK1, CRYAA, ZFR, CDC23, NCAM2, COL6A1, IRX4, DYRK1A, CKMT2, MICALL2, TMEM18, FRMD1, DUSP1, TARS1, PDXK, G3BP1, ACSL6, POLR3G, TMEM174, NSF, OLIG1, ZNF354A, HOXA5, OSTM1, KCNN2, IRF1, HDAC3, GARIN3, PAXBP1, VAC14, HOXD10, ELP4, SH3PXD2B, HNRNPAB, GRK6, JAKMIP2, DAP, GPX8, LSM11, CBR3, ERAP2, SAMSN1, GART, AKT1S1, GRM6, SMIM3, GRAMD2B, GPR180, GIN1, ADCK5, UGT3A1, C5orf34, KRTAP19-5, NMUR2, RWDD2B, PUSL1, UBE2D2, BACE2, TNP1, TBC1D9B, ZFP2, DNAH5, MRAP, SKIC3, PHYKPL, FOXH1, HOXA13, CCDC127, MAML1, GABPA, SPTBN5, SIM2, ADRA1B, OTP, MOCS2, SMAD5, BRIX1, PTTG1IP, ERBIN, IRX2, CDC25C, VPS28, LRRC24, TFF3, DMGDH, NUP155, CBR1, GRIK1, MSX2, IL9, NDUFS6, KCNE1, GRXCR2, RRP1, SMIM15, IRX1, MAFK, SLC25A2, C5orf15, CEP120, NRG2, CAT, HMGCR, TIAM1, FBXW11, PCDH12, ZNF331, PCDHA7, CANX, GALNT10, UBE2G2, TERT, EGFLAM, SLC34A1, PCDHB10, IPO11, MPHOSPH6, KLHL24, GPT, DNAJC28, LETM2, MIPOL1, ELL2, RARS1, CHODL, TRAPPC10, MORF4L1, EMB, PPARGC1B, CLINT1, LOX, SAP30L, SGCD, HOXA11, KRTAP21-1, SFXN1, BACH1, ITGA2, REEP5, PFKL, TENT4B, DSG2, FAM174A, FAM170A, HOMER1, RMND5B, TMEM171, WDR70, TRIM41, LARP1, SLU7, PODN, RBM38, FBXO4, PCDHB6, CD180, HOXD9, EXT1, BTNL3, RPS23, TRIM52, HSPA4, PPWD1, PIGP, SCNN1D, HMGCS1, MTMR12, VCAN, CDC42SE2, C1QTNF2, CCDC112, RIPK4, KIFC2, GOLPH3, PPP1R16A, ADAMTS2, HMGN1, COMMD10, SKP1, HEXB, SLCO6A1, NDUFA2, TIGD6, FOXC1, RGMB, WDR36, SERINC5, FBXL7, PRRC1, OSMR, CHAF1B, AP3S1, MX1, PHAX, HUNK, ERG, NDUFV3, TWF1, ERCC8, CMYA5, ARSK, LHFPL2, AHRR, PCBP3, ANXA6, SRFBP1, FAM13B, WDPCP, COL6A2, PJA2, PCDH1, RAD17, METRN, RRBP1, ATPSCKMT, CAST, SYNJ1, MAP1B, PKNOX1, SPRY4, DDX4, MCRIP2, TSPEAR, SRD5A1, ANKHD1, SCAF4, NNT, CLDN17, DIAPH1, XTBD1, RCAN1, KRTAP10-1, SLC27A6, PAM, EDIL3, CAMK2N2, FGFR4, HOXA6, ANTKMT, ZIC2, HOOK1, PGGT1B, GPX3, ZNF346, MORC3, PTGER4, AGGF1, TCERG1, ADARB1, GABRP, PCDHB13, KDM3B, PURA, SELENOP, CDH18, ZCCHC9, GLRA1, GFPT2, RBM27, ATP10B, PCYOX1L, RHOT2, BDP1
Column: 41598_2017_3354_MOESM5_ESM.xls-4E-Unnamed_9
Caption: Fifty-six mutated genes were reported using the IntoGen software (Q < 0.1, Supplementary Table **S4A**)  Supplementary Table S4

Genes (12): RHBDF1, NME4, THBS2, CIMAP1B, ABCA3, COL5A3, UBE2I, PRSS22, FOXF2, ZG16B, KCTD5, TCF4
Column: 41598_2017_3354_MOESM5_ESM.xls-4F-Unnamed_13; 41598_2017_3354_MOESM5_ESM.xls-4F-Unnamed_14
Caption: Fifty-six mutated genes were reported using the IntoGen software (Q < 0.1, Supplementary Table **S4A**)  Supplementary Table S4

Genes (95): CD180, ADAMTS6, RUNX1, PODN, THBS2, CCNB1, AFF4, EFNA5, LHFPL2, FYB1, GFPT2, EXT1, CDHR2, GABRP, FEM1C, NSD3, TRAPPC10, CSF1R, APLP2, RNF145, SYNJ1, INTS11, WDR70, SLC37A1, SAMSN1, CSTB, STK10, TCERG1, EMB, CLINT1, STEAP2, PUF60, MX1, OSMR, CTSS, CDH6, EDIL3, TRIO, SREK1IP1, CEP120, LMNB1, VCAN, DPYSL3, HNRNPAB, IFNAR2, DEPDC1B, COL6A1, BASP1, SLC25A46, BSG, TMEM171, PFDN1, DDX1, TGFBI, GOLPH3, ABLIM3, IDI1, MAT2B, OSTM1, SPOCK1, PCDH7, DOP1B, ITGB2, RAI14, ADAMTS2, RASA1, ANXA6, BTG3, GALNT10, F2R, ADAM19, MICALL2, OXCT1, PFKP, SRD5A1, VAC14, COL6A2, C1QTNF3, TMPRSS3, SLC36A1, ST8SIA4, TNIP1, OTULIN, FBN2, CAMK4, CAST, PGM2L1, CLTB, TRPM2, PCDH1, MACROH2A1, RAD1, SGCD, DBN1, DOCK2
Column: 41598_2017_3354_MOESM5_ESM.xls-4G-Unnamed_13; 41598_2017_3354_MOESM5_ESM.xls-4G-Unnamed_14
Caption: Fifty-six mutated genes were reported using the IntoGen software (Q < 0.1, Supplementary Table **S4A**)  Supplementary Table S4

Genes (35): OSMR, CTSS, CAST, SGCD, LHFPL2, CSTB, RNF145, ADAM19, TGFBI, DOCK2, CCNB1, RASA1, RAI14, THBS2, PCDH7, SAMSN1, EDIL3, ABCA3, STEAP2, CD180, F2R, DPYSL3, VCAN, PFKP, EMB, RUNX1, ST8SIA4, CAMK4, PGM2L1, LMNB1, SPOCK1, FYB1, IFNAR2, MX1, MACF1
Column: 41598_2017_3354_MOESM5_ESM.xls-4H-Supplementary_Figure_S4H_37_genes_frequently_targeted_by_mutations_copy_number_changes_differential_expression_and_alternative_splicing
Caption: Fifty-six mutated genes were reported using the IntoGen software (Q < 0.1, Supplementary Table **S4A**)  Supplementary Table S4

Genes (1565): SLC7A7, BTK, SLC16A12, KLF1, LIPH, SKAP2, SPMIP8, CALM2, SLC25A12, KCNK17, CD86, ARPC1B, RPRML, TRIM16, ICOS, NAMPT, KLF7, KRTAP2-4, ZNF503, STAMBPL1, KCNJ9, GATA2, ALOX5, CORO2A, NABP1, UBA3, MOSPD2, SLITRK1, CYB5B, MNDA, IAPP, MAP4K5, TFRC, BARHL1, SRPX2, IFIT3, ADORA1, MCOLN3, GPCPD1, GCK, TMC5, ABRACL, LBX2, TSSK6, NCAPG, OR5AP2, HAS2, ANKRD50, B3GNT3, KCTD10, GLIPR1, LYN, ITPRIP, BEX2, PDE1A, NDC80, CHST13, DNAJB1, TLE2, GCNT3, ELAPOR1, ZDHHC6, CD84, SERPINA4, KLK13, SNAI2, PPP3R2, IRAK3, SERPINA5, RRBP1, LY75, KITLG, SGIP1, KPNA3, SMURF2, IFI44, RAB18, CAPZB, HGFAC, PRSS23, CDC27, ENPP2, PBLD, ZFC3H1, POU3F4, TMEM106B, GPR150, PIK3CG, ITGB6, MAFA, MAMSTR, HOGA1, GAPT, CD58, SCTR, SLC8A1, STAT2, GOLGA8B, MMP14, PELI1, LMNB1, PTPRS, AQP8, FOXE1, GNA13, SLC35A5, CDH11, MYL11, KCNJ14, DOCK2, AREG, JKAMP, GLT8D2, CHRM3, MPHOSPH6, FBXW12, RUNDC3A, SAMD9L, CAMK2B, POU6F2, PGK1, ACSS1, ERICH5, STK32A, JRKL, DNAJC13, RACGAP1, NNMT, MB21D2, CCDC102B, CAMK2N1, HLA-DRA, LNPK, VPS26A, UEVLD, P4HA1, SLC6A16, TRIM50, IFITM1, SGCD, HK2, ADAM28, KIF23, FBXO32, CRLF3, HES6, TNS4, CEMIP, MYL12A, KRTAP12-1, NRTN, IKZF1, MS4A4A, EPCIP, CD14, VMP1, APOBEC2, TRPS1, MORF4L2, SYTL2, PAH, ECT2, SNRNP27, PIP5KL1, HCN1, TMEM266, KCNJ16, PDK1, CRYBA2, PRDX4, ATAD2, CCN4, GSKIP, TGFBI, NAGA, BSPRY, RIMOC1, PYGB, FN3K, COL8A1, HS6ST2, SLC30A7, CACNA1A, IFI16, CRACR2B, RFX5, ANKRD22, ENKD1, NEK7, ARL6IP5, ADARB2, PHYHIPL, ABCA1, AGR2, CRH, TUBA1C, VLDLR, TASOR, DCDC2, POSTN, NCEH1, STS, NR0B2, IL7, STXBP6, PTPRC, JPT1, TRIM21, CEP170, RASIP1, FXYD5, CD163, PRKCI, ARHGAP26, SH3KBP1, SLC16A1, VIPR2, CCDC110, MEF2C, FXYD2, CHMP5, PALD1, SLC16A3, TFEC, BRSK2, RAB31, LGALS1, SAMSN1, SACK1F, HPCA, LAMC2, FGL2, GK, LMO7, ASB9, PSMB9, ENO1, TASL, PLAT, PMAIP1, KDELR3, CCL19, ARHGEF6, MKNK2, LUM, C1GALT1, TLX2, HLA-F, GSC2, CAP1, SMAP2, TDO2, BMI1, PRSS38, OR2M5, DST, CSNK1G3, EPHX1, IFI30, CDH18, TNFSF15, LPAR6, B4GALT5, ELOVL6, OSMR, PCSK5, THBS1, MUC13, SLC38A2, SPATA24, EVI2B, CD55, SLFN13, GLP1R, MAGEB17, RASGRF1, FAM217A, CLDND1, CTSA, TMOD3, MAT1A, GNS, RXFP3, G2E3, JMJD1C, C3AR1, CDK5R2, NAB1, CHGA, SYT6, INCA1, SOX7, FAT1, MFAP5, CTSB, TRAPPC6B, B3GALT1, FBN1, FMNL3, GPX2, ABCC6, CPPED1, SERPINE1, TMEM176A, SIDT2, CLEC7A, SPX, CCKBR, PKM, ARHGDIG, GOLT1B, TAP1, F11, PANX1, CD80, OR6B3, MGLL, FAP, LAIR1, FOXD2, DPEP1, NRP2, GNMT, LYZ, KLHL32, MSRB1, ETV3L, NPFF, UMOD, NEDD9, LAMB3, SLC9B2, MAP3K15, PRDM13, PERP, PROP1, UBA6, ALB, GSTA3, SYP, CTSS, SP8, FOXA3, SLFN5, AZGP1, AURKA, SIX2, HLA-DMA, PELI2, CARD16, SLAMF7, ADGRF1, TNC, UCN3, NPHS1, BUB1, LOXL2, RNF182, HOXD13, FUT1, TAGLN2, KCNF1, OR1A1, CHST9, DHRS12, ITGB3, GREM1, ITGB1, RASA1, MS4A4E, AMHR2, PARD6A, KIF14, FYN, FAM153A, DCT, CCNB1, C10orf95, HLA-DMB, RC3H2, OSBPL8, TXNRD1, ABCA3, CLEC5A, PSMC4, SOBP, GLRA1, RBP1, SPEF1, MTPN, TSKU, EDIL3, FAAH, MYLK2, PLEKHH3, CTNNA2, COL27A1, BST2, TUBA1A, RAB8B, ANXA1, LCE2A, MR1, CEACAM5, ECE2, TBL1XR1, PIP4K2A, PLAUR, GPX8, HAVCR2, IRX1, SYT7, ZDHHC13, RAX, ADCY1, ERC2, CPLANE2, SLC13A3, BRIP1, EN1, CEP164, COMTD1, NTSR2, DCBLD1, RAI14, GRB14, CMTM6, ROBO1, P2RX1, KCNJ11, ZNF575, MMP11, FGFR3, KCNK16, BLZF1, GAMT, TMEM71, IL1RN, ACADL, SPRED1, CACNA2D1, ZFPM1, MSMO1, NPPB, DIAPH2, IRF1, SLC2A3, SNCB, TMEM47, ETV1, CACHD1, IGFN1, DLGAP5, CDCP1, CENPK, YWHAB, LGR5, KLF15, DUSP9, TMEM179, RAB22A, SERPINB5, NKX6-2, SERPINI1, NOS1, DUSP11, GPT2, DUSP8, FAM135A, IKZF3, ERP27, CNIH2, PIF1, CPLX1, SMC2, MBOAT2, AMBP, IL13RA1, GPR137B, TM2D2, NUCB2, RNF19B, PAK2, CALCB, FOXH1, MARCHF7, OSBPL3, OSTF1, ACSL5, IL2RG, SKIL, CDH22, SLC17A4, PAK3, CD48, FGD6, ARSF, PGGHG, HMCN1, LGALS3BP, OR10G9, ASPN, IVNS1ABP, LNX1, TEF, CHN1, NRAS, ZBED3, SLAMF6, OR51S1, EPHA4, ITGA2, SEPTIN6, SOX1, EZR, CEACAM6, COL6A3, RASAL2, JCHAIN, GTF2H3, H2BC4, SQLE, CECR2, MTUS2, PHGDH, ZFP2, PKNOX2, ADRA2C, KRTAP19-1, NFE2L3, SLC25A15, PTAFR, CCNA2, SIVA1, APLP1, SCIMP, TANK, MOXD1, CHAD, H1-5, ELF4, SLC38A1, KRT19, PEX5L, TYROBP, NRG4, ZBTB1, TGFBR1, LCE3D, MTMR11, AJAP1, SALL3, LXN, TMTC3, CABP7, TAS2R20, ZNF521, DOCK8, DTL, DHCR24, TEX10, PHYHD1, GPR171, PCYT1B, LGALS3, MRPL47, LMO3, MCM6, SPDL1, IL7R, ARSL, PROK2, KLK1, PTPN22, SALL2, GMFG, SENP5, ERGIC2, SPOCK1, CBLB, SFRP5, C5, ACP5, UBL4B, PEA15, ZNF467, EPSTI1, NCF2, IFNGR1, CMTM8, LIF, EXOC5, RNF186, SLC43A1, CEACAM1, ACTB, CXXC4, IMPA2, MYOC, ADHFE1, CLIC1, PGM2L1, CFAP91, PNP, C1orf54, KRTAP6-1, RUNX2, LCP1, OR10G4, TM4SF1, RASSF2, MGST3, NIBAN1, ARPIN, SYTL1, AKAP7, ACTN1, C1QC, THY1, CYP1B1, INHBA, CRYBB3, FRAS1, WNT6, OAS1, TNFAIP6, ZNF267, PLEKHF2, PLA2R1, NUSAP1, P2RY13, PLPPR3, FLNA, ZBTB41, SEC23A, FYB1, TCEA3, KIF4A, C3orf18, CNKSR3, LDHA, MALL, XRCC4, RIC3, ATP1B3, SLFN11, STX7, GABRB3, MTMR2, CYB5A, CERS4, SUB1, EMB, KLHL34, GBP5, USP44, CENPI, ICAM1, POU3F2, HELLS, GOLGA8A, TRIM38, LCP2, PNLDC1, LCE5A, PRTN3, GAS2L3, GSTA5, GNAI3, HSD17B8, KCNG4, OPN4, SP140L, HMGCR, LACC1, RASA2, IL1R1, CAST, NRCAM, GEN1, MMP1, PARP9, FCGR2A, ZMPSTE24, NR5A1, ARFIP1, CBS, ERAP1, GRB10, LKAAEAR1, SFRP4, VTA1, CLEC4A, DOCK11, GABBR2, PROS1, HLA-B, DAPP1, MICAL2, KDELR2, RP2, CBFA2T3, EIF2AK2, NUDT9, SLC7A6, CCNO, OSBPL10, HEPH, SLC39A14, NCAPG2, PSMB8, AANAT, RPL3L, CD1C, FGF22, GMFB, SCYL2, TSPOAP1, RAP1B, FCGR3A, CGAS, NMI, UBLCP1, GJA10, BNIP3, WARS1, IZUMO1, ERO1B, SEL1L, SEMA3A, OAS3, NUAK1, SLPI, ECHDC2, ACSL3, ARHGEF37, SULT1B1, GCAT, ATP2A3, RBPJL, CTSK, GSDMB, ACSM6, CD180, HPN, ATAD3C, IFITM2, LRRC8C, TAOK3, CD69, CDH23, CD52, DTX3L, ITGA11, CD109, KIF1A, ITGAV, CSMD3, LTBP1, TIGAR, TCF4, TMEM97, CRAT, IGFBP3, SERTAD3, FFAR1, LPAR3, ARF4, LRCH1, SAMD9, CLEC2B, TRIM22, TLCD4, FBLN2, DPP10, RCN1, RHOC, TCN1, CKLF, NEUROD2, NUP58, IGFBP2, ST6GAL1, PON2, C1QL1, NKX6-3, ACTR3, STEAP2, ATP6V1B2, APOL1, CSNK1A1, SSC4D, MOGAT2, AGFG1, BTG2, GJB1, CCDC183, TAGLN, AHR, LARGE2, LY6E, CTAG2, ARHGEF4, CASP8, TFAP2B, SLC29A4, CLEC2D, VAX2, TCERG1L, BACE1, PDK4, SOX12, PARP14, TUBB, CD96, DYNLT3, AP3M2, COPS8, CA7, ZNFX1, GBP2, BEGAIN, BHLHE40, MX2, USP6NL, TMSB10, PRDM16, RAB3D, LCN2, NLRP2, SLC4A7, FAS, POGLUT3, CYS1, MARCHF2, SPSB4, BRCA2, SHANK2, NEURL1, LYPLA1, GNG12, HS3ST1, MLXIPL, OLFML2B, MYD88, MOB1A, RAP1A, FGF12, B3GAT1, CHDH, FSCN2, NTRK2, ZWILCH, HAPLN2, PDPN, CENPF, UNC79, ITIH4, ADGRL4, BANF2, CSGALNACT2, SLC16A4, ATP1B2, RIPK2, GNB4, EGR4, DAZAP2, LRRC71, ATP4A, NFE2L2, CTLA4, KCNK3, PRDX1, RXRG, PARP4, GLS2, TPRN, GRAMD2B, CIROZ, TSPAN15, ROCK1, GLA, SOX3, PGAM2, CD68, PRLR, BTN3A3, KIF20A, RECQL, GCC2, UBE2D1, EMILIN2, MIS18BP1, FOXL2, SLC39A5, NOP53, MACROD1, TES, OPN3, ENPP7, LHFPL2, H2AC1, ATOH8, MSI1, EGF, RPS6KA3, MFSD6L, COL1A1, CSDC2, KCNJ5, FAM13A, IRF8, GHRH, SH3BGRL3, LOX, SCAMP5, RAB7A, C1QB, BGN, SDCBP, GASK1B, RORC, ALKAL2, STK38L, RPH3AL, NT5E, FCGR2B, HOMER2, CTRL, SLC16A10, PACSIN3, NTM, CNIH4, ANGPTL2, BMPR2, ZDHHC20, CD74, ASCC3, PSME2, GIMAP2, RIMBP2, ELOVL1, GGT6, TAFA4, NET1, KCNK1, OR10G8, ATP6V1B1, FCER1G, ISLR, SLC44A4, KCNK9, TPX2, ST8SIA4, ALX4, USP14, BNIP2, CDKN1C, TXNDC9, DMRTA1, TMPRSS4, CXCL10, ECI2, FERRY3, TAF13, MT1E, LIPA, CHRNB1, IGHMBP2, FZD5, CPNE8, RAD51AP1, ANTXR2, CAPZA1, AMIGO2, ARL6IP1, RHBG, CST1, CYBRD1, VDR, CRHR2, CASKIN1, KIF20B, GBP1, F2R, C1QTNF9, TMEM45B, ACTA2, RAP2A, DRD4, HES7, ATP6AP2, DKKL1, ERBIN, RCN3, EMP3, CKAP2, RUNX1, LDLRAP1, PTF1A, TCF12, KLKB1, TPST2, ARHGAP15, PKIG, SARDH, GDPD5, KCTD20, FAM222A, TMEM45A, LYST, TUBA4A, GPHA2, STK38, TPPP, PNLIPRP1, GNG13, ADAM12, CAMK2N2, SLC2A11, TFPI, PSAT1, GPR183, MC3R, CDC42BPA, GATA4, GEM, FXYD3, SPARC, DNMT3B, EIF4EBP1, LTC4S, JAML, PLXDC2, SV2B, SS18, AEBP1, INPP5D, FAM111B, OR10H4, RLIM, SLC30A2, BCAM, CA4, AOX1, SORBS2, FERMT1, PFKP, RAP1GAP, SLAMF8, IMPA1, LEF1, LHFPL5, FERMT2, CHEK1, ANKRD53, GPC6, HCCS, SLA, SLC38A6, CAMK4, PGBD5, CAMSAP2, RIT1, CTTNBP2, NKX6-1, LRRN4, CLDN10, SMC6, ANLN, CPA5, PSMD14, SPMIP6, OBSCN, COL3A1, SLC20A1, KCNC3, BCAS1, INPP5J, SAT1, PGM2, DOCK9, HIF1A, SIM1, DLL1, PATL1, SHCBP1, FHL2, CEP55, FCER1A, TGM2, PAK5, KRAS, TSHZ3, WIPF1, MASTL, ARHGAP33, B3GALNT2, FNDC9, ARL2BP, TMEM87B, NPAT, IQGAP1, PLAAT4, ADAM19, STIL, IRX2, SLC7A2, KPNA2, DIRAS3, PABPC4, OSER1, RARRES1, PLIN2, XPO1, GALNT17, MAPK8IP2, MPV17L, RIGI, MRPL42, MXRA5, MOS, SULF2, RNASE6, ZNF532, MMP2, SLC16A6, CLPSL2, GALNT5, KYNU, ZNF395, LAPTM5, MELK, PNPLA5, PDHA2, COL1A2, KRTAP8-1, ERO1A, DGKH, SESN3, TRPV5, SLC44A1, KCTD8, LMO1, OAT, RGS10, TIMP1, KNTC1, SCD, HDAC11, ARRDC3, SLC25A22, SLC35F2, SLC25A24, METRN, GPR52, PEBP4, KCNJ8, GIPC2, EML5, ANXA2, PLAC8, ITGA3, SERPINH1, MAPK8IP1, MFGE8, TMEM196, C19orf73, SEMA7A, C1orf162, BIRC3, LCE1F, AOAH, NEDD1, PROX1, SLC25A34, NUAK2, GPR61, TMED6, SFT2D2, VNN1, GJB2, INSR, KCNQ1, AZU1, IL2RA, AK4, VENTX, DDR2, LAYN, TRIM29, VCAN, TEKT2, TRAM1L1, PRPF40A, ATOH7, HBQ1, COL11A1, SYNGR1, ULK1, ISYNA1, SPACDR, CAPG, PDX1, PSMD1, RFTN1, SLC2A1, COL5A2, EDNRA, PTPN12, SRGN, CHRD, NCOA3, TMEM125, PRRG1, CCDC9, CD53, ZNF444, ENPP1, ANPEP, SELPLG, GDF7, MT1G, MSR1, DOCK5, CELF3, NFIC, PTPRN2, JADE1, HUNK, VWC2, ADAR, ARHGDIB, ADAD2, HPGDS, ANKRD60, BUB3, PSMA5, S100A16, TTYH1, UFSP1, RAP1GAP2, GSX1, CLDN9, STK26, E2F3, FBP2, CLCNKA, PLAU, IFI44L, FBXO2, CLIC4, SLC4A2, UCN, RNF145, USP2, PAX1, DUSP6, CPNE2, CIP2A, IFRD1, GABPB1, DPYSL3, PHTF2, FAR2, IGFBP5, DYNLL1, ACTR2, FLVCR2, TRARG1, KNL1, PYDC1, LIMS1, STK17B, PRR18, CYP2C18, PRRX1, EIF4E, PTGER2, TWSG1, F2RL2, FOXA2, SERPINE2, STAT1, PWWP2B, TM7SF2, CTTNBP2NL, PRSS57, KLHL6, ARPC2, ITGA5, NPTX2, EFNB2, SP140, EPN3, CEMIP2, HSPH1, FGFRL1, STX6, CD3G, PSEN2, C1QA, MPZL2, PRRT1, C1R, M6PR, PRR11, PLEK, ACTRT2, MSX1, MMD, GLRX, PLEK2, CXCR4, EVA1A, MX1, DACT2, MS4A7, ATP11C, MINDY2, OBSL1, WNK2, PHOX2A, RALB, KCNB2, ETS1, CNOT2, PCDH7, FGL1, SLC1A2, COQ8A, SP5, BANK1, SLFN12, MAP3K21, COL12A1, VPS37D, CCNB2, RNF212, LAMA3, LPXN, DOCK10, BMAL2, CFAP77, P2RY1, KIF11, CSTB, MLYCD, COL9A3, LAMA4, ARHGEF10L, SH3BGRL, PSMA4, UGCG, CDC6, PRDM1, NOP56, GALC, ADAMTSL3, ANXA9, SMAGP, WFIKKN2, DTNA, CTNND2, RAMP1, COCH, MT1F, PHACTR2, STYK1, KIF12, CHST11, SERPINI2, DMXL2, SKIDA1, ARL4C, HLA-DPA1, ATP11B, SEMA3C, MAPK15, LPCAT2, GPSM1, CHRNB3, PPP4R1, HSPA13, UHMK1, ACSL4, ACTL9, S100A11, PM20D1, ANGPT2, IFI6, SLC26A2, FCGR1A, LRIF1, ITGA4, RGS11, RAB17, LRIG1, PLA2G7, NCK1, DLK1, NPM2, IL22RA1, C1S, SCNN1G, SLC41A1, CNEP1R1, TMEM198, CELA2B, ATP6V1D, UBE2T, HHEX, PFKFB1, IFNAR2, SERPINB8, SERPINB9, HSD11B1L, OR51G2, FN1, CYSLTR1, SIX5, GSTA2, MET, HEXD, MKI67, CALCRL, CALD1, MXD1, FAM181B, GPR142, PSMA1, SYT9, RTKN2, SPACA3, COL10A1, BCL11A, ERN1, EPOR, SMPDL3B, AP2B1, PRELID3B, ABI1, RBM7, RAB11FIP3, AMT, NCKAP1L, KHK, CALHM5, ACER3, IRX4, DPP6, RO60, MAP6D1, VPS35, ACACB, PLXNA2, PLOD2, VEPH1, GRIK5, OR2A14, ADGRV1, CTRC, DKK3, RIMS1, TRIM45, OLR1, ELK3, RAB23, CCR1, TRIP12, GOLIM4, LRRC7, RARRES2, PLAAT5, OLIG2, RGS1, GBP4, CER1, UACA, OR4N5, SFN, ECHDC3, GJC3, RRM2, POC1B, SELL, PPP1R1A, CTU1, SEPTIN11, HID1, CEND1, ETS2, CTH, OR4D5, BARHL2, TSPAN1, FOXE3, PDCD4, EPS8, B2M, MSN, FMOD, RND3, CALN1, DDX60, MNX1, CST2, KBTBD2, ARHGAP21, TSPAN5, TPSD1, OGDHL, IGSF6, MYOF, SGMS2, PARP15, TRPV6, PDE8B, HEYL, WASHC4, CDIP1, MPP7, SH3PXD2B, GPRC5A, SPAG4, OAS2, TBK1, RAB26, CHCHD5, KIRREL2, NUPR1, ZG16, SNAP23, CTNNB1, CFH, LGMN, SETX, DHRS2, THBS2, H2AZ1, ANOS1, SH3GL2, PLXNC1, SIRAL1, CYBB, POGLUT2, FKBP14, MST1R, SULF1, UBASH3B, SLC4A4, CITED4, PMP22, RSAD2, HS3ST4, PTTG2, UTF1, FPR3, CGNL1, FAM131C, COX6A2, EPHA8, OPRD1, CDH3, PDCD1LG2
Column: 41598_2017_3354_MOESM2_ESM.xls-1A-Unnamed_7; 41598_2017_3354_MOESM2_ESM.xls-1A-Unnamed_12; 41598_2017_3354_MOESM2_ESM.xls-1D-Unnamed_7
Caption: (57.3%) upregulated and 683 (42.7%) downregulated transcript clusters in PDAC (Fig. 1A, Supplementary Table **S1A**)  Supplementary Table S1

Paper: PMC5462735 (part 5 of 7)
